Paper: PMC13685603
Source: Rummagene, which extracts columns of genes from supplementary tables. Genes are given as human symbols even where the study used another organism, and not in the table's order.

Column: ijbsv22p8211s1.pdf-0-TPX2
Genes (19): KRT17, HIGD1B, SERPINB5, CHEK1, GINS1, DEPDC1B, TIMP3, PERP, DSG2, CDC6, AURKA, DSP, TNNC1, NDNF, NOSTRIN, ANLN, KIF11, BIRC5, ACTL6A

Column: ijbsv22p8211s1.pdf-0-CKS1B
Genes (19): TMEM14A, DSC3, MELK, KIF4A, NDC80, CGNL1, SNRPE, TYMS, RFC4, KRT6A, EMCN, ABI3BP, ADGRF5, ECT2, NUF2, CENPE, PTTG1, KIF23, UBE2T

Column: ijbsv22p8211s1.pdf-0-ASPM
Genes (19): SACK1B, DSG3, FMO2, CENPW, CEP55, LDB2, S100A2, BUB1B, PRC1, KRT16, DLGAP5, TUBA1C, NEXN, CKAP2, MND1, RAD51AP1, SPC25, CDC45, TOP2A

Column: ijbsv22p8211s1.pdf-0-MKI67
Genes (13): NUSAP1, TTK, FERMT1, MIX23, NEK2, TP63, HMMR, CCT5, KRT5, NCAPG, GPR87, CENPF, KRT6B
